Paper: PMC10704150
Gene lists read by software from the paper's tables and supplementary files (Rummagene). Names were converted to human gene symbols, whatever the organism studied; row order is not kept.

Column: Table_1.xlsx-Supplementary_Table_S1-Supplementary_Table_S1_Differentially_expressed_genes_in_the_three_patients
Caption: A total of 1,196 genes were identified to exhibit aberrant expression patterns (Figure 4; **Supplementary Table S1**)  Click here for additional data file
Genes (962): TM6SF1 CALM2 TNS2 RGMA ACTR10 KEL TUBB4A CAPZA2 E2F2 BCL3 KRT8 ZNF260 GNGT2 AKAP8 PHLDB1 AMOTL1 USF1 NRBP1 ITGB3BP C1orf115 COL6A2 KCTD21 CNN3 MYLK PHF6 IGFBP7 QNG1 ARHGAP6 DEDD2 CMPK1 TNNC1 SPRY2 ARMH2 TCFL5 SLC6A6 BLTP3B ZNF28 RNF40 PRELID1 ZNF2 ZNF839 TRIM34 ETFA IDH1 BCDIN3D RCE1 GGNBP2 GATM CCDC85C ELK3 ICAM5 ZBTB24 BICD2 SHFL TK2 DCAF12 CMAS HNRNPL KTI12 FLT3 FGFRL1 UHMK1 LIG4 AHCTF1 SPOCD1 CSKMT SERPINH1 CLC HPRT1 PLEKHH3 ZNF780A NAA35 IL17RA GLUL CEPT1 NPIPA3 PHF12 PLTP IFITM2 LGMN BEND2 FCHSD1 PGRMC1 VAMP4 BLOC1S5 SLC35B3 RHOBTB1 ZDHHC7 ARV1 AURKB AMPD2 CCDC152 KLRB1 KBTBD6 TBC1D3H TOPORS PIK3CD PIKFYVE CLN3 CCL5 PHKG2 PEA15 ZNF530 FMNL2 TIA1 YARS2 LARP1B C8orf33 HIPK3 ZNF561 CFAP20 MOSMO SLC25A24 BRD2 MTMR14 CYP4F3 PPP3CB PCNX4 GPR146 FBXO7 CTSL TSNAX MAP3K7CL UBR7 RNASET2 PRUNE1 CALCOCO2 TMEM50A IMPA1 PILRA MGST2 CSF3R PRKAR1A CYP1B1 RSBN1L CDC50A AUTS2 MYOM1 SCYL3 NAPRT MPLKIP FBLN2 LST1 FBXO33 SGMS2 IGIP LIG1 CTRB2 PLPPR2 KRIT1 TLK1 HDGFL3 MOV10 CXCR6 TMEM165 ROPN1L MXD1 SLC38A2 ALPL MFSD1 WDR55 VCL METTL2A LRWD1 GOLPH3 UBL3 GPATCH2L GET1 KLF1 SEC14L1 GBGT1 SLC4A1 RNF24 RILP TGFBR3 A2M IRF2BP2 CLASRP WDR5B PMP22 HBD POLR1C XAB2 ALOX12 DPM2 HYAL2 RGS3 PADI2 SNAPIN KLRC3 JRKL HGD QPCT TMX1 PF4V1 PPP1R3B ZDHHC3 NOP2 COL1A1 PI4KB KCNE3 SLC33A1 PGM2L1 ACVRL1 COMMD8 TRIM6-TRIM34 TMEM70 LIMA1 HEG1 UBN1 CCDC59 FAM43A DIPK2A SNTB1 KCNJ15 PRSS23 MYL12A KRCC1 VASP NATD1 SNAPC4 TNXB CLCN3 LTBP1 UTP4 ELMOD2 ECD THBS1 NXT1 YOD1 DUSP22 PHF21A RIC8A SPRY1 TMEM91 LGALS9 SNTB2 ATP1B2 ARRB2 TOE1 NSDHL CA1 ASB6 MTURN NEDD4 PLCD1 ITGA10 TMEM169 PLEKHM2 MANBAL PINK1 LRG1 ERG ZFP91 SH3PXD2B ZMAT3 APOBEC3B RASSF2 ZNF516 NDE1 NLK SPATA2 PML RAB11A UBAC2 TRPC4AP USP42 ZNF140 LPAR6 ZKSCAN2 RELA JAG2 YWHAE TMEM60 AP1G1 NPTN NSL1 YWHAG TNIP1 H2BC9 OAZ2 PSMD7 IKZF5 LEPROT LMTK2 TCAF1 CD34 FAM107A TIPE2 TPD52L2 POLA2 NXT2 DNAJB4 AGPAT1 CSF2RB RFX2 AOPEP TGFBR1 KCNMA1 EMC3 KIF2A REC8 PEX26 ZNF436 GFRA2 SDC4 GLRX5 AMIGO3 TMEM81 IGFBP2 VDAC3 HSPE1 RNASEH1 MYO1F PDGFRB TYROBP SLC39A1 TNFAIP8 SCO2 TUBA8 TSC22D1 MAP7D1 SLC12A6 MEIS1 TFE3 ARL8A MBOAT2 AP1S2 PLIN5 TOX SLC38A5 NUTF2 RECQL TNPO1 ZNF25 PCMTD1 CBX4 MED7 CD226 BTBD7 UGDH WHAMM CHMP4B NLGN3 WNT10B TMEM131L ZNF438 RNF11 TMED8 ZNF564 TAX1BP3 PLEKHM1 RNF123 OTUD5 TNFSF4 ANKRD13D DNAH17 JUNB PRKRIP1 CCR2 TMEM128 ASCC2 CRNKL1 LEPR HSH2D ZXDB ARPC5 C14orf119 MEGF9 HMSD SCART1 CALD1 SAMM50 NUDCD1 MTFR1L P2RY1 GYG1 MDFIC DCAF5 C12orf76 NECAB1 ZNF799 PRKAR2B PRDX3 ZNF324 LIN7A RGS18 ZNF189 GTSE1 TLR10 RBM12B PTCRA UBE2W KBTBD8 KIAA1614 SF3B5 PHOSPHO1 CDK16 AKAP19 CCNK SAP30BP AHDC1 EHD2 GTF3C4 FASTKD3 SKAP2 FLI1 SIGLEC12 WDR41 MYBL2 FAM8A1 PXYLP1 C7orf25 TAPBP R3HDM4 HSPH1 SLCO3A1 ITPRIPL1 ZNF226 REM2 ARHGAP5 TMEM167A PIK3R5 ARL1 RGS16 CLEC1B CACUL1 ARID3B HNRNPH1 ZHX1-C8orf76 G0S2 PPIP5K2 WRNIP1 CCNDBP1 MMD EXOSC3 PXDC1 RAB43 LY6G6F-LY6G6D CASTOR2 CINP MPHOSPH10 UBE2V2 ZSWIM4 KIF3C AQP9 NDUFAF7 ITGB1BP1 CHURC1 EPB42 RDX EMP1 GRIPAP1 FSCN1 NFKBIA VTA1 ASAP2 PCOLCE HBA1 CLP1 CEBPD SLC22A4 LSMEM1 NT5C3A ZSWIM1 ERRFI1 PRKD2 VWF TIGIT WDR48 BAG1 ZNF592 DYNLL1 BRPF3 RCAN1 ZNF345 ETNK1 UACA CKLF-CMTM1 UNC50 EXOC1 MGAM RFTN1 COL6A3 DSC2 TTC9C WASHC2C WBP1L ATP6V0B SMIM7 SPI1 PDE5A GNL2 FNDC3B LIMS1 STX3 CTPS1 MBNL1 SDS NPIPA2 NFATC2 PRKACB ACRBP PPIL4 CMTR1 FCGR2A IFNG FMNL1 OSBPL2 GTF2E1 ARL15 GMEB2 YIPF4 CHRNA10 NFIX ATP9A PREX1 TM2D2 CTRL SMIM3 MED18 RBM47 ALOX15B MED25 UPF3B ITPRIP ARHGEF39 MROH6 CDYL GPNMB ME3 PPBP UBL4A TNKS ZNF394 MRPS18C SIRT5 ZNF234 THEMIS2 PTPMT1 CYB5D2 EGR1 ADGRG3 HAUS3 WDR45 MCMBP SBDS GTPBP8 PABIR2 TSSK2 GP6 CACNB1 NAF1 YWHAH GOPC CLK3 EOMES ZNF608 NTSR1 ITPRIPL2 WDR76 PGM2 LAMC1 NFE2 ACADM HAL GGPS1 TKT AP5M1 DGAT2 RBM17 XK SMURF1 MACIR XPO6 ASXL1 CD160 HIGD1A TMEM168 SLC6A8 ZDHHC13 FMO5 ERCC6 PLIN4 XKR8 SLCO4C1 APOBR ZNF467 NCF4 NPL PIGV LPAR5 LRIF1 CRLS1 MCTS1 LDAF1 RASGRP4 EIF1 KIF13A MAP1LC3B2 MEPCE RBX1 SLC9A8 PLAUR TMEM64 CEP295NL LYPLAL1 LPAR2 SLC25A37 ZNF600 ARPC1B PIP4P2 SLC2A14 FAM89A RGS9 PDGFC XPR1 CYTH4 SERPINA1 FKBP9 LRRC8D ANKRD42 MYCBP MAP3K3 ENO2 SLC35A5 IKBKG DNAJB11 KCNJ2 ARL8B TLE3 MOB1B ELOVL7 TST FAM133B ENO3 TNS3 MTPN OSM CREBZF EEIG2 DYRK3 GMPPB SLC4A4 STX11 ARB2A SLC35F2 SHROOM4 GAB2 TMEM127 EDEM2 MRPS31 KXD1 ZNF175 GPS2 CD164 KIAA0825 ATL3 SUCLA2 CLPTM1 AHSP ZRANB1 LILRA5 SNX12 DAPP1 NTNG2 SLFN12 PANX2 MAF NAT1 SNAP23 UBL7 BCL10 APOBEC3A CRTC2 TNNC2 DOK1 MYZAP PTPN18 TRAPPC6B GRINA DENND5A PPP1R10 GPR34 CCL4 MEF2A ALG6 MKKS KARS1 SWSAP1 GUK1 PANK3 CSRNP1 C6orf62 DNAJC2 FAM209A TSPAN9 FBXO3 CA2 IKBIP CDA FBXO8 GPD1L DDX60L ZFYVE21 SCOC AMIGO2 KMT5A NAMPT PSMC3IP KDM5A HSPA1A ZBTB3 CDC42BPA ZKSCAN1 MRPL19 TMUB2 CYB5R1 H2BC11 FEZ1 CARD6 ICAM3 ZDHHC21 RBP4 MICALL1 SLFN11 HENMT1 THAP6 SLC13A4 CLVS1 RNF103 POFUT2 MFAP3L MYRF MED13L PPP1R15A FBRS NCF2 HBQ1 EIF5A ALPK3 RNF19B AP1AR NEK7 ATE1 CAVIN2 FASLG CEP162 TRNT1 KAT7 DYNC1I2 MIDN SRM RTN2 FPR1 TMEM40 IGFBP4 TXNDC15 ENPP4 SESN1 KDM1A TTC8 MALSU1 ARMC7 GAS2L1 PPP2CB CACTIN WDR43 RNF10 LY6G6F SRGAP1 ARMC12 RMDN1 SNX11 LY6E PRMT2IP MINDY1 KCTD12 DCAF11 SELENOP ARHGAP18 PTPRF LILRA2 COPB2 CNIH4 COCH MOAP1 RPUSD2 TEPSIN ZDHHC18 MAP2K3 UTP15 NFKBIB LPCAT2 ZNF335 POLR2D LTA RCHY1 HSPB7 MAFF SLC24A3 SOX6 YY1AP1 LAMTOR1 HBA2 AP1G2 ARL6IP5 PIM3 CCDC134 TLR5 LYSMD4 CPSF2 FAM151B ZNF606 PRXL2A EXOC5 ZNF185 PFKFB3 PEX12 JADE3 MIMS2 HOMEZ ANO6 NFYB SLC40A1 SELENBP1 TRAF6 RNF43 PNPLA2 SH3BGRL EID1 SH2D1A MBOAT7 CWC25 PTGDR MMP14 CYP2D7 ANPEP SLC25A40 UBE2C SLC36A1 ITPK1 MEFV BSPRY CRTAM PIM2 DAPK2 COLGALT2 ALAS2 IL1RN BNC2 DR1 ASS1 SMIM14 TTC33 ZBTB4 DYSF ACSS3 OS9 TMEM191B CHMP2A GIMAP8 TSPAN5 LRRC59 LRRC4 DPY30 ZNF397 PBX2 RNF149 TCF12 RSU1 RMI1 TLK2 SIRT7 CTTN NUP214 CKAP4 RAB32 SLC5A3 MRPL37 RNF170 MBIP SDC2 TCP11L2 ARMCX3 RPA1 DCPH1 SLC25A39 TCTA ATP6V0E1 SLC39A14 ZNF598 HSP90AA1 KLRG1 ZNF845 DUSP3 KDM4B CEL HSPA1L SOFU1 KIAA0513 ZSWIM3 HSPB1 F11R EGR3 COMMD10 NUDT17 SUOX CTBS BIN3 GREP1 OSTM1 PLXNB3 LIMK2 NHLRC2 NR4A1 DLGAP5 GCLM CCDC137 YBX3 DRC2 ZC3H10 PNMA1 PROSER2 GLT1D1 POLG2 MARK3 ZNF317 GSK3A LYPLA1 ADM IRAK4 GUCD1 FBXO30 H2AC6 POT1 ZKSCAN5 FCGRT MMP25 ORAI3 RNF175 ZNF718 INAFM2 CDC6 LAMB2 TUBB1 SCFD2 PLIN3 CDK12 DERA TIMP3 MAX RERE PVRIG MTMR3 AKAP17A DNM3 NR1D2 JMJD6 TAF13 RRP12 INPP5K
